Paper: PMC12137363
Source: Rummagene, which extracts columns of genes from supplementary tables. Genes are given as human symbols even where the study used another organism, and not in the table's order.

Column: Table1.xlsx-00_Telomere_gene-ASF1A
Genes (2055): AAR2 AARS1 AARS2 AARSD1 AASDHPPT AASS ABCB6 ABCB7 ABCC1 ABCC10 ABCC11 ABCC12 ABCC2 ABCC3 ABCC4 ABCC5 ABCC6 ABCC8 ABCC9 ABCD1 ABCF1 ABRAXAS1 ACAD10 ACAT2 ACD ACLY ACOT7 ACP1 ACTB ACTN1 ACTR2 ACTR3 ACTR3B ACTR3C ACTR5 ACTR8 ACY1 ACYP2 ADA ADA2 ADISSP ADK ADPRH ADSS1 ADSS2 AFAP1L2 AHCY AHCYL1 AHCYL2 AHNAK AHR AHSA1 AIFM1 AIMP2 AIPL1 AK1 AKAP8 AKIRIN1 AKR1A1 AKR1B10 AKR7A3 AKT1 ALDH1A1 ALDH2 ALDH3A1 ALDOA ALPL ALYREF AMPD1 AMPD2 AMPD3 AMPH ANAPC1 ANAPC4 ANAPC7 ANGPT4 ANKLE1 ANKMY2 ANOS1 ANP32B ANP32E ANXA1 ANXA2 ANXA4 ANXA5 ANXA8L1 AP2A2 APAF1 APEH APEX1 API5 APLF APOBEC3F APPL1 APPL2 AR ARF1 ARF3 ARF4 ARF5 ARF6 ARHGAP10 ARHGAP12 ARHGAP15 ARHGAP20 ARHGAP21 ARHGAP23 ARHGAP26 ARHGAP27 ARHGAP35 ARHGAP42 ARHGAP45 ARHGAP9 ARHGDIA ARHGEF18 ARHGEF28 ARID1A ARID3A ARID3B ARID4A ARID4B ARL11 ARL14 ARL4A ARL4C ARL4D ARL5B ARMC6 ARPC2 ARPC5 ARPC5L ARPP21 ARRB1 ARRDC1 ARRDC2 ARRDC3 ARRDC4 ARRDC5 ARV1 ASF1B ASH2L ASNS ASPG ASS1 ATAD2 ATAD2B ATAD5 ATF1 ATF2 ATF6 ATF7 ATG16L1 ATG16L2 ATM ATN1 ATP1A1 ATP2A2 ATP2B1 ATP2B3 ATP5F1A ATP5F1B ATP5PB ATP5PO ATP6V1A ATR ATRIP ATRX ATXN2L AURKA AURKB AVPR1B AZGP1 BABAM1 BACC1 BAG3 BAIAP2L1 BANP BARD1 BASP1 BAZ2A BCAP31 BCCIP BCKDK BCL11A BCL7B BDKRB2 BET1 BET1L BHLHE40 BIN2 BLM BMP2K BMP7 BNIP1 BOD1L1 BRCA1 BRCA2 BRD2 BRIP1 BRMS1 BRMS1L BRSK2 BUB3 BUD23 BZW1 C12orf43 C19orf53 C1D C1QBP C1orf174 C1orf35 C9orf78 CABP1 CABP2 CABP4 CACNA1B CACYBP CALD1 CALM1 CALM2 CALM3 CALML3 CALML4 CALML5 CALML6 CAMK1 CAMK1D CAMK1G CAMK2A CAMK2G CAMKV CAND1 CAPRIN1 CARM1 CARS1 CASK CASP7 CBFB CBX1 CBX3 CBX5 CCAR2 CCDC137 CCDC32 CCDC43 CCDC9 CCM2 CCNA2 CCNB1 CCNC CCNE1 CCNE2 CCNL1 CCNL2 CCNQ CCNT1 CCNT2 CCT2 CCT3 CCT4 CCT5 CCT6A CCT7 CCT8 CD7 CDC16 CDC20 CDC20B CDC23 CDC25A CDC25B CDC27 CDC37 CDC45 CDC73 CDCA8 CDK1 CDK10 CDK11A CDK11B CDK12 CDK13 CDK14 CDK15 CDK16 CDK17 CDK18 CDK19 CDK2 CDK20 CDK5 CDK8 CDK9 CDKL2 CDKN1A CDKN2B CEBPA CEBPB CENPF CENPO CEP131 CEP164 CEP85 CERK CERS1 CFAP58 CFL1 CFTR CGGBP1 CHAF1B CHAMP1 CHD5 CHD7 CHD8 CHEK1 CHEK2 CHFR CHMP2B CHMP4A CHMP4B CHMP4C CHMP7 CHN1 CHN2 CHTF18 CHTF8 CIRBP CKAP4 CKB CLASRP CLIC1 CLIC3 CLK3 CLPB CLSPN CMPK1 CMTR1 CNOT12 CNOT2 CNOT4 CNPPD1 CNST COCH COG3 COP1 COQ8B CORO1B COTL1 CPNE2 CPNE3 CPPED1 CPSF4 CPSF6 CREB5 CREBBP CRK CRYBB1 CRYGS CRYM CSE1L CSNK1A1 CSNK1A1L CSNK1D CSNK1E CSNK1G1 CSNK1G2 CSNK1G3 CSNK2A1 CSNK2A2 CSNK2B CSRP1 CSTF2 CSTF2T CSTF3 CTAG1A CTAG1B CTAG2 CTBP1 CTC1 CTCF CTCFL CTDP1 CTNNA1 CTNNB1 CTSC CTTN CYFIP1 CYLC2 CYP2E1 DAP3 DARS1 DARS2 DAW1 DAXX DBF4B DBN1 DBNDD1 DBNL DCK DCLRE1A DCLRE1B DCLRE1C DCTN2 DCX DDB1 DDX1 DDX17 DDX19B DDX21 DDX23 DDX24 DDX39A DDX39B DDX3X DDX3Y DDX46 DDX5 DDX50 DEK DHDDS DHFR DHFR2 DHX15 DHX16 DHX32 DHX33 DHX34 DHX35 DHX36 DHX37 DHX38 DHX40 DHX8 DHX9 DIP2C DKC1 DLAT DLG2 DLG4 DLST DMAP1 DMC1 DMD DMPK DNA2 DNAJA1 DNAJA2 DNAJA4 DNAJB1 DNAJB11 DNAJC11 DNAJC3 DNAJC6 DNAJC8 DNAJC9 DNMT1 DNMT3A DNMT3B DNPH1 DNTT DOC2B DOCK2 DOK2 DOLPP1 DOT1L DPP3 DPY30 DPYSL3 DQX1 DRC4 DSCC1 DSG2 DST DTYMK DUSP10 DUSP11 DUSP22 DUT DYDC1 DYDC2 E2F1 E2F2 E2F3 E2F4 E2F5 E2F6 ECT2 EDC3 EDF1 EDN2 EEF1D EEFSEC EFCAB3 EFCAB7 EFCAB9 EFTUD2 EGR1 EHMT1 EID3 EIF2AK4 EIF2B3 EIF3G EIF3J EIF4A1 EIF4A2 EIF4A3 EIF4B EIF4H EIF5 EIF5A EIF5A2 EIF5B ELAVL1 ELOVL1 ELOVL2 ELOVL3 ELOVL4 ELOVL5 ELOVL6 ELOVL7 ELP1 EMD EME1 ENAH ENO2 ENSA EP300 EPAS1 EPB41L1 EPHA4 EPHA6 EPHX2 EPS8L1 ERCC1 ERCC2 ERCC3 ERCC4 ERCC5 ERH ERMP1 ESR1 ESR2 ESRRA ETAA1 ETFA ETHE1 ETS1 ETS2 ETV1 ETV4 EVL EWSR1 EXO1 EXOSC6 EZH1 EZH2 FAAP100 FAAP24 FABP2 FAM131B FAM50A FANCA FANCB FANCC FANCD2 FANCE FANCF FANCG FANCI FANCL FANCM FARSA FBH1 FBL FBP1 FBXO21 FBXO22 FEN1 FERMT3 FES FGFR3 FGFR4 FH FHL1 FKBP3 FKBP5 FKBP6 FKBP8 FLCN FLI1 FOS FOSB FOSL1 FOSL2 FOXD2 FOXD4 FOXF2 FOXH1 FOXJ1 FOXJ2 FOXJ3 FOXK1 FOXK2 FOXL2 FOXM1 FOXN1 FOXN2 FOXN3 FOXN4 FOXO1 FOXO3 FOXO4 FOXO6 FOXP1 FOXP2 FOXP3 FOXP4 FOXR1 FPGS FRAT2 FRG1 FUBP1 FUS FXN FXR2 FZR1 G3BP1 G3BP2 GABRB3 GAGE5 GAK GAMT GANAB GAP43 GAPDH GAPVD1 GAR1 GAS2L1 GATA1 GATA2 GATA3 GATA4 GATA5 GATA6 GATAD2B GBE1 GCSH GDAP1 GDAP1L1 GEN1 GET4 GFPT2 GIGYF1 GIGYF2 GINS3 GLDC GLG1 GLI1 GLI2 GMDS GMIP GMNN GMPS GNE GNL1 GNL3 GNL3L GNMT GPA33 GPATCH1 GPATCH4 GPATCH8 GPKOW GPR52 GPS1 GREM1 GRHL2 GRPEL1 GRWD1 GSPT1 GSS GSTZ1 GTF2A1 GTF2A2 GTF2B GTF3C3 H1-1 H2AC1 H2AC16 H2AX H2BC1 H2BC3 H3-3A H3-4 H3C1 H3C10 H3C11 H3C2 H3C3 H3C4 H3C6 H3C7 H3C8 H4C1 H4C11 H4C12 H4C13 H4C14 H4C15 H4C16 H4C2 H4C3 H4C4 H4C5 H4C6 H4C8 H4C9 HAAO HABP4 HAGH HAGHL HAT1 HCLS1 HDAC1 HDAC2 HDAC3 HDAC4 HDAC7 HDAC8 HDAC9 HDGF HDGFL2 HDGFL3 HELB HELZ HEXIM1 HEXIM2 HGD HHAT HHATL HIC1 HIF1A HINT2 HIP1 HIP1R HK1 HLCS HLTF HMBOX1 HMG20A HMG20B HMGA1 HMGA2 HMGB1 HMGB2 HMGB3 HMGN1 HMGN2 HMGN3 HMGN4 HMGN5 HMMR HMOX1 HNF4A HNMT HNRNPA0 HNRNPA1 HNRNPA2B1 HNRNPC HNRNPCL1 HNRNPD HNRNPK HNRNPM HNRNPU HOXA3 HOXA7 HP1BP3 HRG HSD17B10 HSP90AA1 HSP90AB1 HSP90B1 HSPA1A HSPA4 HSPA4L HSPA6 HSPH1 HUS1 HYOU1 IDH1 IDH3A IDO1 IFITM1 IFRD2 IGF2BP1 IGF2BP2 IGF2BP3 IKZF1 IL1RN ILF2 ILF3 ILKAP INCENP INO80 INO80B INO80C INO80E IP6K3 IPO13 IPO5 IPO8 IQCH IQSEC3 IRAK1 IRF1 IRS4 ISCA1 ISCA2 ISG15 ISG20 ISYNA1 ITGAX IVD IVL IWS1 JAK2 JAZF1 JSRP1 JUN JUNB JUND KARS1 KASH5 KAT2A KAT2B KCNS3 KCTD15 KCTD16 KCTD17 KDM1A KDM4A KDM4B KDM4C KDM6A KDM6B KEAP1 KHDRBS1 KHSRP KIAA1191 KIF13B KIF4A KIFBP KLF1 KLF12 KLF15 KLF17 KLF2 KLF3 KLF4 KLF5 KLF6 KLF7 KLF8 KLF9 KLHDC4 KMT2A KMT2B KMT2C KMT2D KMT5B KMT5C KPNA2 KPNB1 KRT10 KSR2 LAGE3 LANCL2 LARP7 LASP1 LCK LCP2 LDHA LDHB LEMD2 LEMD3 LEO1 LGALS1 LGALS7 LGALSL LGMN LIG1 LIG3 LIG4 LMNB1 LONP1 LPIN1 LPIN2 LPIN3 LRATD1 LRATD2 LRCH1 LRCH2 LRCH3 LRIF1 LRR1 LRRC18 LRRC25 LRRC40 LRRC41 LRRC59 LRRC63 LRRIQ4 LRRK1 LRRN1 LRSAM1 LRWD1 LSG1 LSM11 LSM7 LSM8 LTA4H LYAR LYPLA1 MACF1 MACROD2 MACROH2A1 MACROH2A2 MAD1L1 MADD MAGEA4 MAGOHB MAJIN MALT1 MAP2K3 MAP2K7 MAP3K1 MAP3K2 MAP3K3 MAP3K4 MAP3K5 MAP4 MAP4K2 MAP4K3 MAP7 MAPK1 MAPK12 MAPK14 MAPK15 MAPK3 MAPK8 MAPKAPK5 MARCKS MARF1 MARK3 MAST1 MASTL MAT2B MAX MAZ MBD2 MBD3 MCCC2 MCM2 MCM3 MCM3AP MCM4 MCM5 MCM6 MCM7 MCPH1 MCRS1 MDC1 MDH1 MDN1 MECOM MECP2 MED12 MED12L MED13 MED13L MED14 MED18 MED31 MEI1 MEN1 MET MICA MIS18BP1 MITF MKI67 MLH1 MLH3 MLX MMS19 MORC3 MORC4 MOV10 MOV10L1 MPG MPHOSPH6 MPND MPZL1 MRE11 MRM2 MRPL34 MRPL49 MRPS11 MRTO4 MSH2 MSH3 MSH4 MSH5 MSH6 MSN MT1X MT3 MTA1 MTF2 MTREX MUS81 MUTYH MVK MXD1 MXI1 MYB MYC MYCN MYEF2 MYF5 MYF6 MYH10 MYH9 MYO10 MYO1C MYOCD MYOG MYOM2 MZF1 NAA10 NAA11 NAA15 NAA20 NAA30 NAA35 NABP1 NABP2 NACA NADK NAF1 NAGS NAIF1 NAMPT NANS NAP1L1 NASP NAT10 NAT16 NBN NCAPD3 NCAPG NCBP1 NCBP2 NCBP2L NCDN NDC80 NDOR1 NEFL NEK2 NEK4 NEK6 NEK7 NEK8 NELFB NEXMIF NFAT5 NFATC1 NFATC2 NFE2L3 NFKB1 NFKB2 NFRKB NFX1 NHEJ1 NHP2 NIPBL NIPSNAP1 NLGN4X NLRP2 NME4 NOC4L NOL12 NOL3 NONO NOP10 NOP9 NOS3 NOSIP NPM1 NR1H3 NR2C1 NR2C2 NR2F1 NR2F2 NR2F6 NR5A1 NRIP1 NSFL1C NSMCE1 NSMCE2 NSMCE3 NSMCE4A NSUN2 NT5DC2 NTRK1 NUCLEOLIN NUDC NUDCD2 NUDT14 NUDT18 NUDT21 NUFIP1 NUMA1 NUP107 NUP98 NVL NXNL1 OCM2 OGFR OGG1 OLA1 OPA1 OPHN1 OR2H1 ORC1 ORC2 ORC3 ORC4 ORC5 ORC6 OSBPL11 OSBPL9 OSGEP OSGEPL1 OTUB1 OXCT1 PA2G4 PABIR1 PABPC1 PABPC1L2A PABPC1L2B PABPC4 PACSIN1 PACSIN2 PACSIN3 PAF1 PAFAH1B1 PAFAH1B3 PAGE2 PAGE5 PAICS PAK4 PAK5 PALB2 PALM PAPSS1 PARK7 PARL PARM1 PARP1 PARP2 PARP3 PARP4 PASK PAX5 PAX8 PAXBP1 PAXIP1 PBRM1 PC PCBP1 PCK1 PCMT1 PCNA PCNP PCNT PCP4 PCSK9 PDAP1 PDCD2 PDCD4 PDCD6 PDE1B PDGFRA PDK1 PDK2 PDK3 PDK4 PDLIM2 PDS5A PDS5B PDXK PEA15 PEBP1 PEPD PES1 PEX5 PFDN1 PFKL PFKP PGD PGLS PGM1 PGM2 PGRMC1 PGS1 PHAX PHF1 PHF20L1 PHGDH PHLPP1 PHLPP2 PHPT1 PHYHD1 PHYKPL PI4K2B PIAS1 PIAS2 PIAS3 PIAS4 PIF1 PIGK PIGN PIK3C2A PIK3C2B PIK3C2G PIK3C3 PIK3CA PIK3CB PIK3CD PIK3CG PIK3R4 PIM2 PIN1 PINX1 PIPOX PIR PITRM1 PITX1 PKIB PKLR PKM PKMYT1 PLAT PLCB1 PLCB2 PLCB3 PLCB4 PLCD1 PLCD3 PLCD4 PLCE1 PLCG1 PLCG2 PLCH1 PLCH2 PLCL1 PLCL2 PLCZ1 PLK1 PLOD1 PLOD2 PML PMS1 PMS2 PNCK PNKD PNKP PNMT PNPO POC1A POC1B POLA1 POLA2 POLD1 POLD2 POLD3 POLD4 POLDIP3 POLE POLE2 POLE3 POLE4 POLH POLL POLM POLR1A POLR1B POLR1C POLR1E POLR2B POLR2D POLR2E POLR2G POLR2I POMT1 POMT2 POR POT1 POU5F1 PPARG PPM1D PPM1E PPM1F PPM1G PPM1K PPM1N PPME1 PPP1CA PPP1CB PPP1CC PPP1R10 PPP1R17 PPP1R1B PPP1R2 PPP1R7 PPP2CA PPP2CB PPP2R1A PPP2R1B PPP6C PPP6R3 PRDM16 PRDX1 PRDX3 PRDX4 PRDX6 PRIM1 PRIM2 PRKAR2A PRKAR2B PRKCB PRKCQ PRKCSH PRKD1 PRKD2 PRKD3 PRKDC PRMT1 PRMT2 PRMT3 PRMT5 PRMT6 PRMT7 PROSER2 PRP4K PRPF19 PRPF31 PRPF38A PRPF4 PRPS1 PRPS1L1 PRPS2 PRPSAP1 PRPSAP2 PRX PSAT1 PSKH1 PSKH2 PSMA1 PSMA2 PSMA7 PSMA8 PSMB11 PSMB5 PSMB6 PSMB8 PSMC3 PSMC4 PSMD10 PSMD11 PSMD12 PSMD13 PSMD5 PSMD6 PSMD8 PSME3 PSPH PTGES3 PTGES3L-AARSD1 PTMA PTMS PTPN23 PTPN5 PTPRG PURA PUS7 PYCR3 PYM1 RAB10 RAB1B RAB29 RAB32 RAB35 RAB38 RAB5C RAB6A RAB7A RAB7B RAB9A RAB9B RABGEF1 RABIF RABL2A RABL2B RAC1 RACGAP1 RACK1 RAD1 RAD17 RAD18 RAD21 RAD21L1 RAD23B RAD50 RAD51 RAD51AP1 RAD51B RAD51C RAD51D RAD52 RAD54B RAD54L RAD9A RALGAPA1 RAP1A RAP1GDS1 RAPGEF3 RARRES2 RASGEF1C RAVER1 RB1 RB1CC1 RBBP4 RBBP5 RBBP7 RBBP8 RBBP9 RBFA RBKS RBL1 RBL2 RBM14 RBM15B RBM33 RBM8A RBMY1A1 RBX1 RCC1 RCC2 RCOR1 RECQL RECQL4 RECQL5 REEP5 REL RELA RELB REM2 REPIN1 REST REV1 REV3L RFC1 RFC2 RFC3 RFC4 RFC5 RFPL3 RGMA RGS14 RGS3 RHBDL1 RHBDL2 RHBDL3 RHPN1 RHPN2 RIC8A RIDA RIF1 RING1 RINT1 RMI1 RMI2 RNASEH2A RNF10 RNF113A RNF2 RNF20 RNF222 RNF4 RNF40 RNF7 RNF8 ROCK1 ROCK2 RPA1 RPA2 RPA3 RPAIN RPAP1 RPAP3 RPL10 RPL10A RPL12 RPL13 RPL17 RPL19 RPL21 RPL23 RPL23A RPL26 RPL26L1 RPL27 RPL27A RPL31 RPL34 RPL36 RPLP1 RPLP2 RPN1 RPN2 RPP25 RPRD1A RPRD1B RPS10 RPS10-NUDT3 RPS11 RPS14 RPS15A RPS16 RPS17 RPS18 RPS19 RPS2 RPS20 RPS21 RPS23 RPS27 RPS27A RPS27L RPS28 RPS4X RPS4Y1 RPS4Y2 RPS6 RPS6KA4 RPS6KA5 RPS6KB2 RPS7 RPS8 RPSA RRAGA RRAGB RRAGC RRAGD RRAS2 RRM1 RRP8 RSBN1L RTCB RTEL1 RTF1 RTL6 RTN3 RTN4 RUNX2 RUVBL1 RUVBL2 RYK RYR2 S100A7 S100A8 S100P SAE1 SAP30 SAP30BP SAP30L SARNP SART3 SBDS SCGB1C1 SCLY SCRN2 SCYL1 SDF2L1 SDHA SEC16A SEC24B SEC61A1 SEC61A2 SEC63 SEM1 SENP1 SENP2 SENP3 SENP5 SENP6 SENP7 SEPHS2 SERBP1 SERPINB12 SERPINH1 SET SETD1A SETD1B SETDB1 SETSIP SETX SF1 SF3B4 SFPQ SFR1 SGO1 SH3BP1 SH3GL2 SH3YL1 SHFL SHMT1 SHQ1 SIGMAR1 SIMC1 SIN3A SIN3B SIRPD SIRT1 SIRT2 SIRT3 SIRT4 SIRT5 SIRT6 SKIC8 SKP1 SLC25A19 SLC25A33 SLC25A36 SLC25A5 SLC25A6 SLC39A10 SLC3A2 SLC6A12 SLC7A10 SLC7A11 SLC7A13 SLC7A5 SLC7A6 SLC7A7 SLC7A8 SLC7A9 SLF1 SLTM SLX1A SLX4 SLX4IP SMAD3 SMARCA1 SMARCA2 SMARCA4 SMARCA5 SMARCAL1 SMARCC1 SMARCC2 SMARCE1 SMC1A SMC3 SMC5 SMC6 SMCHD1 SMG1 SMG5 SMG6 SMG7 SMU1 SNAI1 SNCG SND1 SNF8 SNRNP40 SNRNP70 SNRPA1 SNRPB SNRPD1 SNRPD3 SNRPE SNW1 SNX22 SOAT1 SOCS1 SOD2 SORL1 SOX5 SP1 SP100 SP110 SP140 SP140L SP3 SPA17 SPHK2 SPO11 SRC SRM SRP14 SRRM2 SRSF11 SRSF6 SRSF9 SSB SSRP1 ST6GAL1 STAG1 STAG2 STAT3 STAT5A STING1 STIP1 STK16 STK26 STN1 STOML2 STRADA STUB1 STX10 STX6 STX8 SUDS3 SULT1B1 SULT1C2 SULT4A1 SUMO1 SUMO2 SUMO3 SUN1 SUN2 SUPT16H SUPT5H SUV39H1 SUV39H2 SUZ12 SWI5 SYAP1 SYDE1 SYDE2 SYK SYNCRIP SYNE1 SYNE2 TADA1 TAF15 TAF2 TAF9 TAGLN TAGLN2 TAL1 TALDO1 TARDBP TBC1D10A TBC1D15 TBCA TBCD TBL1X TBPL1 TBX1 TBX15 TBX2 TCEA1 TCEAL7 TCF7 TCF7L2 TCHHL1 TCOF1 TCP1 TDP1 TDRD1 TDRD10 TDRD12 TDRD3 TDRD5 TDRD6 TDRD7 TDRD9 TDRKH TEAD1 TEAD2 TEAD3 TEAD4 TELO2 TEN1 TENM3 TEP1 TERB1 TERB2 TERF1 TERF2 TERF2IP TERT TEX13A TEX13B TEX2 TF TFAM TFAP2A TFAP2B TFAP2C TFAP4 TFE3 TFEB TFEC TFIP11 TFPT TFRC TGFBRAP1 THEMIS2 THG1L THOC1 THOC2 THOC3 THOC5 THOC6 THOC7 THRAP3 TINF2 TKT TLN1 TLN2 TMED10 TMEM109 TMEM201 TMPRSS13 TMSB10 TMSB4Y TMX1 TNFRSF6B TNIK TNIP1 TNIP2 TNIP3 TNKS TNKS2 TNNC1 TNNC2 TNPO2 TNPO3 TOMM34 TOP1 TOP2A TOP2B TOP3A TOP3B TOPBP1 TOR1AIP1 TOX4 TP53 TP53BP1 TP53RK TP73 TPI1 TPR TPRKB TPT1 TRAP1 TRAPPC2 TRAPPC2B TRAPPC4 TREX1 TREX2 TRIM15 TRIM16 TRIM22 TRIM23 TRIM28 TRIM47 TRIM7 TRIP10 TRIP13 TRMT1 TRMT5 TRPC5 TRPS1 TSEN54 TSG101 TSPY1 TSPY10 TSPY2 TSPY4 TSPY8 TSPYL1 TSPYL2 TSPYL4 TSPYL5 TSPYL6 TSR1 TSSC4 TTBK1 TTBK2 TTI1 TTI2 TUBB TUBB1 TUBB2A TUBB2B TUBB3 TUBB4A TUBB4B TUBB6 TUBB8 TUBE1 TWF2 TXNDC17 TXNIP U2AF1L4 UAP1 UAP1L1 UBA1 UBE2A UBE2B UBE2D3 UBE2I UBE2M UBE2R2 UBR5 UBTF UBTFL1 UBXN1 UBXN2B UCHL1 UEVLD UFSP2 UGDH UGP2 UIMC1 UPF1 UPF2 UPF3A UPF3B UROS USF1 USF2 USP15 USP18 USP2 USP20 USP21 USP22 USP33 USP39 USP50 USP7 USP8 USP9X UTRN UTY VAMP1 VAMP2 VAMP3 VAMP4 VAMP5 VAMP8 VCP VDR VGLL4 VIRMA VPS18 VPS25 VPS28 VPS36 VPS39 VPS54 VRK1 VRK2 VRK3 WARS1 WDHD1 WDR31 WDR38 WDR4 WDR5 WDR5B WDR82 WEE1 WFS1 WHR1 WIPI2 WRAP53 WRN WRNIP1 WT1 XAGE2 XBP1 XPO1 XRCC1 XRCC2 XRCC3 XRCC4 XRCC5 XRCC6 XRN1 XRN2 YBX1 YBX3 YES1 YRDC YTHDF1 YTHDF2 YTHDF3 YWHAB YWHAE YWHAG YWHAQ YWHAZ YY1 YY2 ZBTB16 ZBTB44 ZBTB48 ZBTB9 ZC3H13 ZC3H18 ZC3HAV1L ZCCHC7 ZEB2 ZFP36L1 ZFP42 ZGPAT ZGRF1 ZKSCAN4 ZMIZ1 ZMIZ2 ZMYM2 ZMYND11 ZNF140 ZNF148 ZNF208 ZNF281 ZNF32 ZNF414 ZNF451 ZNF497 ZNF703 ZNF790 ZNF827 ZNF837 ZNHIT3 ZNHIT6 ZSCAN4 ZSWIM7

Column: Table10.xlsx-12_Immune_gene_cor-Gene
Genes (5): ABCC4 ISG20 PIM2 S100A8 VAMP2
